Paper: PMC6242930
Source: Rummagene, which extracts columns of genes from supplementary tables. Genes are given as human symbols even where the study used another organism, and not in the table's order.

Column: 41419_2018_Article_1190.nxml--Protein_target
Caption: Protein was standardised to a concentration of 1 µg/µL in loading buffer (6**2**)  Primary antibodies used in western blottingDRP1FIS1OPA1MFN1MFN2BAXBCL2CASP9Cleaved CASP3NFκBETS complexesβ-actinGAPDH
Genes (8): MFN1, GAPDH, BCL2, CASP9, MFN2, OPA1, FIS1, BAX
